Paper: PMC9479764
Gene lists read by software from the paper's tables and supplementary files (Rummagene). Names were converted to human gene symbols, whatever the organism studied; row order is not kept.

Column: jci-132-161400-s125.pdf-1-hugo_gene_name
Caption: Supplemental data
Genes (81): ACP4, ALDH7A1, AMPD2, ARHGAP45, ATR, ATXN1, BID, CAMTA1, CBLB, COL14A1, COL15A1, COL1A2, CSDE1, CTNNA1, DERL1, DOP1B, DST, EBP, EIF2AK3, EMB, ERBB3, EXOSC6, FAM13A, FAM20C, FAM8A1, FCSK, FIG4, FNIP1, GAK, GGA1, GNPAT, GRHL2, INTS4, IRX1, IRX4, KIF26B, LRRC15, LUM, MAL2, MED26, MORC3, NOP58, NOTCH1, OLFML2A, OSBP2, PABPC1, PHF12, PID1, PLAGL2, PLXNA3, PNPLA6, PODXL, PRDM1, PRKD3, PTBP1, PTPN11, RHOB, RLIM, RPUSD2, SERPINB8, SERPINE1, SF3B2, SLC68A1, SLC8B1, SMARCA2, SYN1, TLN1, TM9SF3, TMC4, TPGS1, TRADD, TUBGCP6, UBAP2L, UBE4A, USP5, ZMIZ2, ZNF141, ZNF174, ZNF516, ZNF865, ZSCAN18
